Paper: PMC13587476
Gene lists read by software from the paper's tables and supplementary files (Rummagene). Names were converted to human gene symbols, whatever the organism studied; row order is not kept.

Column: 11658_2026_991_MOESM2_ESM.xlsx-Sheet1-Cytotoxic
Genes (10): GZMA, GZMB, NKG7, GZMK, GNLY, PRF1, GZMH, CST7, TNFSF10, IFNG

Column: 11658_2026_991_MOESM2_ESM.xlsx-Sheet1-Exhausted
Genes (10): ENTPD1, TOX, TNFRSF9, LAG3, HAVCR2, PDCD1, LAYN, CTLA4, TIGIT, CXCL13

Column: 11658_2026_991_MOESM3_ESM.xlsx-Table_S5-Unnamed_4
Genes (10): TNFRSF1B, IL10, IL1R2, IL11, IL4, TNFRSF1A, TGFB1, IL13, IL18BP, IL1RN

Column: 11658_2026_991_MOESM3_ESM.xlsx-Table_S5-Unnamed_5
Genes (10): CCL17, CCL22, CCL13, CCL8, CCL3, TNF, CCL5, IL1B, CCL7, CCL2

Column: 11658_2026_991_MOESM4_ESM.xlsx-Sheet1-Table_S6_Signature_genes_used_to_define_differentiation_activation_antigen_presentation_migration_and_tolerance
Genes (85): KIR2DL5A, IFNA1, IFNA17, CREB1, IFNA14, HSPA2, IFNA5, HLA-E, HSPA8, RFXAP, HLA-DRB5, PSME1, TAP2, HSPA5, B2M, HSPA6, IFNA2, KLRC4, KIR3DL3, HLA-C, HLA-DPA1, IFNA16, IFI30, CIITA, KLRC2, PSME2, RFXANK, KLRC1, NFYC, CTSS, IFNA7, HLA-DQA1, HSPA1L, KIR2DS1, NFYB, HLA-DQA2, HLA-DRA, KIR2DL4, HLA-DOA, HSPA1A, KIR2DS3, HLA-F, IFNA10, CALR, LTA, KIR3DL1, HLA-DMA, IFNA13, IFNA21, KIR2DS5, KLRC3, LGMN, KIR2DL3, CTSL, HSPA1B, CANX, NFYA, KIR2DL1, PDIA3, TAPBP, IFNA8, HLA-DMB, KIR2DS4, KIR3DL2, HLA-DRB1, HSPA4, HLA-B, HSP90AA1, HSP90AB1, KLRD1, RFX5, HLA-DOB, HLA-DPB1, TAP1, HLA-DQB1, HLA-G, KIR2DL2, CTSB, PSME3, IFNA4, IFNA6, HLA-DRB4, HLA-A, CD74, HLA-DRB3

Column: 11658_2026_991_MOESM4_ESM.xlsx-Sheet1-Unnamed_1
Genes (40): TREM2, CCR7, LILRB1, CAMK4, FLT3, LYN, TMEM176B, TRAF6, SPI1, TGFBR2, IL4, IRF4, HLA-G, TGFB1, BATF, UBD, TMEM176A, AGER, HMGB1, AZI2, DHRS2, CCL19, CSF2, LGALS9, GAS6, BATF2, ZBTB46, RBPJ, BATF3, CEBPB, AXL, LILRB2, DCSTAMP, F2RL1, FCGR2B, TRPM2, RELB, PRTN3, GATA1, PSEN1

Column: 11658_2026_991_MOESM4_ESM.xlsx-Sheet1-Unnamed_2
Genes (49): MGLL, UVRAG, CCL22, ID2, TXNDC11, TUBB6, BMP2K, BTG1, NRP2, MARCKS, KIF2A, TBC1D4, SIAH2, IL7R, ERICH1, CCL17, RAB9A, FSCN1, GRSF1, PLEKHG1, CCR7, IL32, BIRC3, MREG, GCSAM, INSM1, RFTN1, LAMP3, BMAL2, NAV1, MLLT6, TNFAIP2, PPP1R9B, NUB1, LY75, SPG11, TNFRSF11B, EBI3, LAD1, CCL19, CYRIA, MARCKSL1, BZW1, SOCS2, NDE1, TXN, NFKB1, KDM2B, POGLUT1

Column: 11658_2026_991_MOESM4_ESM.xlsx-Sheet1-Unnamed_3
Genes (33): BMP2K, SAMSN1, ITGB8, CCSER2, FAH, ZC2HC1A, CLU, SLCO5A1, STAP2, RNF115, CNR2, ADORA2A, TMEM123, PCGF5, IL15, IL15RA, CDKN2B, ANKRD33B, ARHGAP28, SLC22A23, GYG1, NET1, GPR52, NUDT17, INSM1, GYG2, SOCS2, ADCY6, SERINC5, DAP, RABGAP1, EXTL1, PHF24

Column: 11658_2026_991_MOESM4_ESM.xlsx-Sheet1-Unnamed_4
Genes (13): IDO1, ANXA1, FTL, CD274, STAT3, IL10, STAB1, IRF1, IL27, ENTPD1, IRF2, SOCS2, CCR7
